Gene lists read by software from the paper's tables and supplementary files (Rummagene). Names were converted to human gene symbols, whatever the organism studied; row order is not kept.

Genes (21): ACVR2A, CITED2, CRKL, DHCR7, FGF10, FOLH1, FOXH1, GATA4, HAND1, HAND2, HEY2, ISL1, MEF2C, NKX2-5, PDGFRA, PTPN11, SOX4, TBX1, TBX20, UFD1, VANGL2
Column: v1.xml-Table_1-Gene

Genes (6): CRKL, FGF10, GATA4, HEY2, NKX2-5, PTPN11
Column: v1.xml-Table_3-Gene

Paper: PMC4643453
